Gene lists read by software from the paper's tables and supplementary files (Rummagene). Names were converted to human gene symbols, whatever the organism studied; row order is not kept.

Genes (32): DNMT3A, APC, NRAS, TP53, CRLF2, RB1, CDKN2A, FBXW7, KMT2A, TCF3, PTEN, RUNX1, ASXL1, PHF6, WT1, TET2, NF1, ETV6, PTPN11, U2AF1, EP300, NPM1, IKZF1, MYH11, KRAS, PAX5, CREBBP, CDKN2B, CEBPA, NOTCH1, ATM, PBX1
Column: nihms791818.nxml--Unnamed_0
Caption: (9), NPM1c (7), JAK1/2/3 (6), KRAS (6), DNMT3A (6), IDH1/2 (5), and ASXL1 (5), **table 2**  Leukemia lineage specific distribution of recurrent genetic variants detected by FoundationOne Heme testDetection of short nucleotide variances (SNV); copy number alterations (CNA); and known or likely (computationally predicted in frame) chromosomal rearrangements (RE) in 18 AML, 23 B-ALL, 2 MLL, and 24 T-ALL PT and PDX samples, across 4 leukemia lineages. “PT” - number of primary tumor (PT) samples in which a lesion was detectedGeneCDKN2ACDKN2BTP53MLL1FLT3 (inc. ITD)NOTCH1WT1NRASPTENPTPN11NPM1JAK1/2/3PAX5DNMT3AKRASASXL1IDH1/2ETV6RUNX1TET2CEBPAFBXW7MLL2TCF3RB1APCNF1PHF6IKZF1ATMCREBBPEP300U2AF1CRLF2PBX1MYH11

Paper: PMC5203983
